Paper: PMC4895433
Gene lists read by software from the paper's tables and supplementary files (Rummagene). Names were converted to human gene symbols, whatever the organism studied; row order is not kept.

Column: srep27491.nxml--Gene_Symbol
Caption: Ingenuity Variant Analysis during resequencing. Among them, 26 were validated via the Sanger method (**Table 2**)  Rare, non-synonymous mutations identified during the resequencing stageDLG1DLGAP2DLG2DLG4DLGAP1
Genes (5): DLG1, DLG2, DLG4, DLGAP1, DLGAP2
